Source: Rummagene, which extracts columns of genes from supplementary tables. Genes are given as human symbols even where the study used another organism, and not in the table's order.

Genes (14): CTSA, LCN2, MMP9, CRISP3, RNASE3, CTSG, MPO, BPI, LTF, CLU, RNASE2, MMP8, AZU1, DEFA4
Column: v1.xml-Table_I-Lupus_LDGs_compared_to_control_neutrophils

Paper: PMC3119769
